Gene lists read by software from the paper's tables and supplementary files (Rummagene). Names were converted to human gene symbols, whatever the organism studied; row order is not kept.

Genes (7): ILKAP, PTGFR, COL1A2, RAN, GAPDH, DCN, NAP1L4
Column: v1.xml-Table_6-Gene_name

Genes (6): COL1A2, PTGFR, RAN, DCN, NAP1L4, ILKAP
Column: v1.xml-Table_7-Unnamed_0

Paper: PMC2860391
